Paper: PMC7960534
Gene lists read by software from the paper's tables and supplementary files (Rummagene). Names were converted to human gene symbols, whatever the organism studied; row order is not kept.

Column: mmc2.xlsx-Sheet2-Unnamed_1
Caption: Table S1
Genes (659): USP8 UBE2A URM1 PSMD4 VHL UBE4B UBXN4 RNF149 RNF135 MED8 MARCHF11 NSMCE2 DTX2 TRIM8 PSMA2 ANAPC4 FBXO28 PSMB5 DTX3L UBE3A NBR1 FBXO10 SHPRH CTNNB1 UBE2I UBXN7 ASB3 HUWE1 MARCHF7 USP11 ARIH2 NEDD4L UBA7 RNF111 TRIM6 ATRX USP46 RSPRY1 TRIM23 MAFK ENC1 MARCHF6 BMI1 TRIM11 CHFR HECTD1 CUL2 USP51 SOCS2 TRAF6 USP48 RAB40C UFM1 JOSD1 CALR PSMA1 USP21 TAF1D TRIM21 UBE2Q2 FBXO30 USP16 ART1 FYCO1 ASB2 RLIM MTAP KLHL9 ZFAND6 RNF138 FBXO4 TPT1 FBXW7 USP29 FBXO22 RNF133 BABAM2 KDM2B OTUD6A MPI FBXL13 NSFL1C CBX8 MARCHF2 UBE2S EDEM1 UBE2D3 RNF6 AKTIP TRIM9 UBE2D1 MARCHF1 MARCHF8 USP44 USP20 G2E3 FBXO7 SIAH2 UHRF2 USP1 RNF145 DTL RAB40B SKP2 SENP5 SPOP RNF217 ZNRF3 RNF38 MOCS3 PAK6 UBAP1 MAPK15 ALG13 ASB15 DPF2 TBL1XR1 UBXN1 ANAPC7 JOSD2 ASB12 TNIP1 UBE2L6 FBH1 TRIM25 CNOT4 USP47 TRIM38 EPN1 YOD1 DDA1 RIT1 SENP2 PIAS1 UCHL5 MDM2 UFC1 UBE2T RAD18 PRPF8 PCGF6 RNF150 ANAPC13 SPSB4 HERC1 DNAJB2 ZNRF4 TRIP12 TRIM68 UNK ZNRF1 UBE2Q1 ATG7 UBR3 PSMB3 SOCS6 UBXN8 WSB1 CUL9 RBX1 HECW2 XIAP NAE1 COPS6 SOCS7 FBXL2 ZMYND11 DTX1 RNF11 RNF167 TRAIP KCMF1 TRIM13 AMFR UCHL3 CCNF HECTD2 USP40 RAG1 CAND1 RNF8 USP13 HECTD3 WDR5B USP49 RNF2 ASB9 RNF126 USP12 DCAF1 SUMO1 ASB6 BAP1 FAF1 SENP7 UBE2V1 FANCL UBXN6 TRIM33 UBAC1 FBXW11 FBXL17 ASB13 OTUB2 USP7 RING1 ASB10 ANAPC5 TNIP3 FBXW4 FBXL4 FBXO45 RABGEF1 SIAH3 PSMA3 TOPORS PDZRN3 OTULINL UBR4 SYVN1 TRIM26 USP14 TNFAIP3 RNF186 CUEDC2 GGA1 RNF144B FBXO36 OTULIN CDC20 SPSB1 PSMB11 RNF26 TBL1X RNF183 PIAS4 CDC23 MAN1B1 LONRF1 WWP2 BAZ1B MIB2 FBXO44 USP15 BTRC PML CALCOCO2 UBE3B ANAPC11 KLHL20 TRIM45 UFD1 BIRC2 UBE2F FBXL20 RNF20 UBR5 ELOC USP24 DDB1 IKBKG USP37 SOCS5 SHARPIN SENP8 UBE2W USP53 CGRRF1 RNF10 CAND2 RNF166 ZYG11B PEX12 HDAC6 UBD UBE2H TRIM7 PSMA5 RAPSN TRIM17 RBCK1 MAP3K1 SAE1 PRKN SENP6 FBXO31 BNIP3L SH3RF1 TRIM24 RNF182 USP18 UBR7 MNAT1 OTUD4 FBXO38 USP50 PJA2 TRIM62 FBXL5 RNF32 FBXO32 EIF3H PRPF19 FBXO6 CDC34 NOSIP UBE2M UBL5 OTUB1 UBA3 HERC3 LRSAM1 TBC1D5 NFX1 SPOPL FBXO5 ZNRF2 TRIM52 UBE2L3 USP43 TRAF2 PSMA4 PSMB1 FBXO21 UBR1 ASB5 BARD1 DZIP3 COP1 ASPSCR1 USP33 USP34 PSMD14 SMURF1 HERC4 RNF114 RNF146 ATE1 ZFYVE19 RNF13 USP42 BTBD1 LNX1 TRAF5 HIPK2 CACYBP FBXL16 RNF152 UBE2R2 FBXL6 FBXO41 RNF14 PCGF3 RNF144A PSMB8 HERC6 FBXO34 HACE1 USP9X RNF125 EPN2 MALT1 PSMB9 USP35 UHRF1 CBL ASB4 ASB17 MYLIP USP32 SUGT1 ZRANB1 OTUD1 FAM110A UBA5 USP19 RNF4 RIOK3 USP25 FBXW8 WSB2 FBXL3 OTUD3 FRK RNF123 MUL1 MYSM1 RNF44 RC3H2 KDM2A CISH RAD23A RNF128 RNF170 SH3RF2 IRF9 RNF40 GCLC RNF220 UBE2K SENP3 TRIM2 RNF122 BAZ1A FBXL15 DPF1 RNF185 RNF41 ASB1 DDB2 UBE2E1 USPL1 PARP11 UFSP2 ATXN3 FBXO8 MIB1 USP17L5 FBXO16 E4F1 UBE2QL1 PSMA8 RNF121 HECW1 OTUD5 PSMB10 USP4 ITCH FBXW2 MKRN3 TRIM46 CUL7 PIAS3 OTUD7A TRIM28 USP31 PJA1 MID1 SOCS3 SUMO3 FBXO46 FZR1 KLHL12 SPSB2 TRIM41 N4BP1 RFFL FBXO9 PSMB6 ASB11 STAMBP PSMB2 PDZRN4 DCAF15 BRCC3 RNF216 RNF25 DCST1 LMO7 UBL7 MRPL49 COPS5 BIRC6 FBXO3 USP3 PHF7 USP2 UFSP1 USP36 RAD23B UBE2N UBE2C UBE2NL UBE2E2 USP54 UBE2Z FBXO43 MID2 FBXO17 HERC2 PAN2 FEM1A CUL5 CBLC USP27X FBXL7 KMT2C UBE2V2 ANAPC1 GAN FBXO15 RNF115 PSMD7 TRIM32 FBXL8 SPSB3 UBR2 FEM1B RNF139 MKRN1 OTUD7B NEURL2 FBXL12 ASB8 FUNDC1 ZFAND3 CLTC USP39 RNF7 CUL4A TRAF7 FBXO25 ANAPC2 VCPIP1 ASB18 UBE2B RNF19A LRRC41 ASB16 UBE2J1 RNF130 STAMBPL1 TRIM35 MDM4 DET1 STBD1 TRIM56 CDCA3 FBXO11 UBE2O PCGF2 PIAS2 FBXO33 ASB7 CUL4B ANAPC10 AUP1 UBE2J2 UBE4A TRIM54 MGRN1 CCDC50 TRAF4 UBE2U TAX1BP1 CBX4 SENP1 TOLLIP MEX3C UBE2G1 VPS8 MARCHF5 CUL1 NEDD8 TRIM42 TRIM10 UBA6 TATDN1 SOCS4 KLHL13 UEVLD PPIL2 FBXO24 FBXL14 MTBP USP9Y ZFPL1 FBXW5 BRCA1 BIRC7 CYLD TRIM55 OTUD6B LNX2 PSMB4 LONRF3 CHD6 RNF19B CBLL1 UBE2D4 NSD3 UBOX5 PEDS1 CBLB RNF103 TRAF3 ZSWIM2 RNF181 DTX4 RANBP2 UBA1 RBBP6 RCHY1 FBXO27 TSG101 UBFD1 RNF141 WWP1 MPND ZYG11A CDC26 ZC3HC1 USP45 SHH EIF3F USP5 ASB14 CUL3 TTC3 DCUN1D2 KLHL36 FBXO2 RNF5 BRAP TBC1D25 PSMA7 UBAP2 NEDD4 USP38 USP30 TRIM36 UBE2D2 BIRC3 FBXO40 UBE2E3 ANKIB1 UBE2G2 PEX10 DVL2 USP22 SOCS1 MARCHF4 USP28 TNIP2 RAF1 USP26 ARIH1 RNF24 UCHL1 TRIM27 PSMB7 TRIM39 TRIM63 NHLRC1 FADS1 PHRF1 FBXO42 CDC16 UBE3C RNF39 RNF34 USP10 UBA2 TBC1D1 TRIM3 OPTN PSMA6 HLTF STUB1

Column: mmc3.xlsx-GFP_mCh_decrease_-_3_rounds-Unnamed_1
Caption: Table S2
Genes (659): PSMD7 FBXO9 ANAPC4 USP21 USP9X USP38 DVL2 UBXN6 NOSIP ASB16 USP33 ASB11 FBXO41 USP32 UBE2E3 RNF44 RANBP2 PHF7 UFC1 RNF5 PAN2 DCST1 UFSP2 GCLC NSMCE2 UNK FBXO24 RNF146 RNF115 SAE1 PSMA7 OTUB2 SIAH3 RNF14 PSMB11 OTUD7A USP47 STAMBPL1 JOSD2 FBXL4 USP42 ZNRF2 DTX4 RNF20 HECW2 USP20 CUL9 SPOPL PIAS3 ARIH1 PSMB10 SENP2 SHPRH SYVN1 CISH BIRC7 TBC1D25 RING1 RAD23A XIAP RBBP6 FAM110A UBXN1 FBXO21 MUL1 FBXL8 RBX1 RNF32 KDM2A CCNF PSMB9 UBE2D2 PSMA1 RLIM TRIP12 OTUD1 TOPORS CLTC MARCHF6 BRAP SOCS2 PRPF19 FBXO2 TRIM2 RNF13 RNF122 USP22 USP17L5 FBXO15 RNF111 TRIM38 SOCS6 USP36 MDM4 EIF3F UBE2W NEDD8 PARP11 RNF185 MALT1 RNF126 PCGF3 UBE2L6 USP45 NBR1 MIB1 SOCS7 UHRF1 ANAPC11 FBH1 RNF166 ZYG11B UBE2E2 RNF128 MARCHF4 DNAJB2 EIF3H USP30 RNF10 CUEDC2 FBXL2 FBXO28 WDR5B RNF139 WWP1 UBE2T USP43 TPT1 MEX3C ASPSCR1 UBFD1 RNF181 FBXW5 USP34 EPN2 FBXO38 PIAS1 CUL4B SHH ASB12 USP25 USP31 MGRN1 RNF6 TRIM11 WWP2 USP46 USPL1 CUL1 FBXO33 FBXL7 HIPK2 USP15 TNFAIP3 HECTD1 EPN1 GAN FBXL16 CALR UBE2J2 ANAPC13 MTAP USP8 EDEM1 CBLL1 PCGF2 CDCA3 TRAIP MKRN3 CCDC50 KMT2C UBAC1 RNF138 LONRF1 RIT1 PSMD4 TRIM17 ATE1 FEM1B UBR1 UFSP1 MED8 HUWE1 FBXW8 RNF19B ZMYND11 CGRRF1 SENP6 RNF186 BAP1 RNF40 KLHL20 UHRF2 RNF4 RNF24 UBE2V1 FBXO40 LRRC41 ZC3HC1 CDC34 ZNRF1 TRAF5 RIOK3 PSMA4 BAZ1B CBLC SUMO1 TRIM46 PSMB6 BNIP3L ASB17 PSMA2 CDC16 DCAF15 MNAT1 SOCS4 FBXL12 MARCHF2 RNF141 VCPIP1 UBA5 RCHY1 UBE2L3 PHRF1 SENP7 OTULINL UBE4A G2E3 CBX4 TRIM41 TATDN1 USP49 ALG13 RNF150 TRIM13 UBE2I RNF39 TSG101 MPND FBXO25 KLHL9 FRK RNF220 LONRF3 PSMA8 UBE2D4 USP29 PSMB5 UBA6 USP1 DDB2 FBXW11 FBXL5 USP13 ELOC LMO7 UBE3A FZR1 FBXL13 TRIM27 UBE2QL1 BARD1 RNF125 UBE2U DTX2 HERC2 BTBD1 PSMA5 RNF2 AMFR TRIM21 ZFYVE19 CBLB FBXO6 ASB18 CALCOCO2 TRIM28 BIRC3 NAE1 RNF133 SENP3 CACYBP UBA7 UBA2 UBR3 SPOP CDC23 UCHL1 TRIM55 USP24 HDAC6 UFM1 CNOT4 FBXO8 LNX2 ATXN3 UCHL3 MARCHF11 TRIM23 RNF152 RNF121 LRSAM1 RNF149 MOCS3 PDZRN4 FBXO5 BAZ1A HACE1 PJA2 USP28 MARCHF3 ASB6 RNF38 FBXO43 NFX1 DDB1 AUP1 USP18 RAPSN NHLRC1 FBXO42 PPIL2 UBE2G2 TRIM8 PSMB4 TRIM10 ZFAND6 FBXO45 CHD6 DET1 UBE2C ASB14 UBXN7 ZYG11A OTULIN BIRC6 MYLIP UBE2R2 TRIM7 PSMB1 PML OTUB1 FBXW7 TRIM25 SMURF1 UBOX5 SOCS5 MAFK UBL5 RNF216 HECW1 RAF1 UBE2D3 TRIM39 CDC20 ASB13 ZFAND3 ASB8 MDM2 MAP3K1 UBAP2 UBE2D1 RNF103 ASB1 UBA1 TBC1D1 SHARPIN UBL7 FBXL14 SENP5 USP4 URM1 PSMD14 DZIP3 RAB40C UBR5 UBE2M FBXL3 WSB1 CUL5 BRCC3 FBXW2 FBXO4 ASB10 UBE2N TAF1D USP19 UBXN4 USP26 CTNNB1 RAG1 FBXO22 STUB1 UBE2S KLHL36 HERC1 PEX10 TRIM24 DTX3L OPTN PJA1 UBE2Q1 TRIM54 UBE2V2 MYSM1 FBXO11 TRAF3 USP50 UBE2B DTX1 MTBP DCAF1 NSFL1C UBE2F RNF144B E4F1 USP9Y TRAF2 USP44 UBR7 MRPL49 UBE2H OTUD6A FBXO7 ATRX UBE2NL SPSB1 TRIM6 TRIM56 MID2 FBXO31 RFFL UBE2Z FBXL20 PEDS1 BIRC2 FEM1A FBXO27 RNF183 UCHL5 PCGF6 ASB3 RNF25 SKP2 SENP8 RNF19A NEURL2 RNF8 CUL3 ARIH2 ZNRF3 HECTD2 TOLLIP ASB5 ANKIB1 BABAM2 CYLD MAN1B1 FADS1 ANAPC2 PSMA6 USP39 RC3H2 DPF1 SH3RF2 TRIM42 RNF170 RNF11 KCMF1 YOD1 ATG7 RNF144A USP40 SOCS1 UEVLD UBE2J1 TBL1XR1 TRAF4 KLHL13 KDM2B FBXO16 BRCA1 ZFPL1 OTUD4 USP5 PSMB3 VHL UBE3C NSD3 RNF217 HECTD3 SENP1 RNF130 CBX8 RNF41 TRIM63 DTL FBXO30 UBE2Q2 UBE2E1 PSMA3 KLHL12 FBXO10 BMI1 ZRANB1 SPSB2 RNF7 PIAS4 FBXW4 FBXO46 ANAPC7 ART1 STAMBP RNF145 TRIM62 USP48 RSPRY1 LNX1 PRKN FBXO17 RAB40B COPS5 IKBKG RNF182 DCUN1D2 RABGEF1 NEDD4 WSB2 FAF1 USP3 FANCL SPSB4 COPS6 TRIM9 CDC26 MARCHF1 ASB7 PDZRN3 USP35 JOSD1 USP54 SH3RF1 SPSB3 UBE4B FBXO34 USP11 RNF114 AKTIP COP1 TRIM33 HERC6 FBXL15 UBE2G1 PSMB7 TRIM68 TRAF7 UBXN8 OTUD7B TNIP1 FBXO36 CBL UBR4 TRIM45 HERC3 N4BP1 PSMB8 FUNDC1 UBD BTRC TRIM35 RNF135 UBE3B USP7 USP12 ASB4 MID1 UFD1 USP2 CAND1 ASB9 ENC1 FBXO3 NEDD4L DDA1 OTUD5 MARCHF5 RNF26 RNF34 SIAH2 RBCK1 TRIM36 USP37 USP10 TTC3 ITCH TRIM32 RAD23B ANAPC1 CAND2 FYCO1 OTUD3 ASB2 PIAS2 FBXO32 SUMO3 CUL2 GGA1 ASB15 FBXL6 TRIM26 CHFR FBXO44 PAK6 UBR2 ANAPC10 ZNRF4 MKRN1 PEX12 MARCHF8 USP16 UBA3 TNIP3 RNF167 RAD18 UBE2O TNIP2 USP27X OTUD6B SOCS3 UBE2A MPI HERC4 TBL1X USP14 MIB2 TAX1BP1 HLTF CUL7 USP51 RNF123 USP53 SUGT1 PSMB2 STBD1 ANAPC5 VPS8 IRF9 MAPK15 TBC1D5 ZSWIM2 TRIM3 CUL4A FBXL17 PRPF8 DPF2 UBAP1 UBE2K TRAF6 TRIM52
